Paper: PMC7988699
Gene lists read by software from the paper's tables and supplementary files (Rummagene). Names were converted to human gene symbols, whatever the organism studied; row order is not kept.

Column: ol-21-05-12665.nxml--Target_gene
Caption: binding sites that regulate the expression of target genes through the sponging of miRNAs (**Table I**)  Regulation of signaling pathways mediated by UCA1 as a competitive endogenous RNA of miRNAsCDK6RAC1CREB1HK2–MMP-9CLIC1MEF2CIL6RJAG1SMAD5SMAD4SlugDLL4MDM2
Genes (13): CDK6, CLIC1, CREB1, DLL4, HK2, IL6R, JAG1, MDM2, MEF2C, MMP9, RAC1, SMAD4, SMAD5
